Paper: PMC12797077
Source: Rummagene, which extracts columns of genes from supplementary tables. Genes are given as human symbols even where the study used another organism, and not in the table's order.

Column: v1.xml-Table_2-Gene
Genes (5): CHRNA3, CHRNA5, CHRNB4, CYP2A6, DBH
